Paper: PMC11604953
Source: Rummagene, which extracts columns of genes from supplementary tables. Genes are given as human symbols even where the study used another organism, and not in the table's order.

Column: 41420_2024_2232_MOESM5_ESM.pdf-10-Unnamed_0
Genes (51): ALCAM, ANPEP, AXL, AZU1, CASP3, CCL15, CCL16, CCL2, CCL24, CD163, CD93, CDH5, CHI3L1, CHIT1, CNTN1, COL1A1, CPA1, CSTB, CTSD, CTSZ, CXCL16, DLK1, EGFR, EPHB4, FAS, GDF15, GP6, GRN, HSPG2, ICAM2, IL17RA, IL1R1, IL1R2, IL6R, ITGB2, KLK6, LTBR, MB, MEPE, MMP2, MMP3, MMP9, MPO, PCSK9, PDGFA, PECAM1, PGLYRP1, PI3, PON3, SPP1, TNFRSF11B

Column: 41420_2024_2232_MOESM5_ESM.pdf-11-PSP-D
Genes (17): PLAUR, RARRES2, RETN, SCGB3A2, SELE, SELP, SPON1, TFF3, TFPI, TIMP4, TNFRSF10C, TNFRSF14, TNFRSF1A, TNFRSF1B, TNFSF13B, TREML2, TRRAP
